Gene lists read by software from the paper's tables and supplementary files (Rummagene). Names were converted to human gene symbols, whatever the organism studied; row order is not kept.

Genes (9): CAT, GPX3, PRDX3, PRDX4, PRDX6, SOD1, SOD2, SOD3, USP36
Column: JOVR-14-62.nxml--Symbol
Caption: with elimination of ROS/RNS were altered in KC cultures when compared with NL cultures [**Table 2**]  Differential Expression of Antioxidant Enzyme Genes in Normal Cells (n=6) and KC Cells (n=5)CATGPX3PRDX3PRDX4PRDX6SOD1SOD2NM_001024465SOD3USP36

Paper: PMC6388514
